Source: Rummagene, which extracts columns of genes from supplementary tables. Genes are given as human symbols even where the study used another organism, and not in the table's order.

Genes (5): MERTK, MITF, BEST1, RLBP1, RPE65
Column: srep12910-s1.pdf-1-Gene
Caption: Supplementary Information

Paper: PMC4531787
